Paper: PMC10579371 (part 1 of 2)
Gene lists read by software from the paper's tables and supplementary files (Rummagene). Names were converted to human gene symbols, whatever the organism studied; row order is not kept.

Column: 41467_2023_42228_MOESM5_ESM.xlsx-Supp_Data_3-Unnamed_5
Caption: established an in-house informatics pipeline to detect common transposon integration sites (CISs) and identified **1**  Supplementary Data 1-7
Genes (139): ACVR1B, ACVR2A, AGGF1, AKAP13, ANKRD11, ANXA4, ARGLU1, ARHGAP32, ARHGAP35, ARHGAP5, ARID1A, ATP8B1, ATXN3, BAIAP2L1, BAZ1B, BAZ2A, BTBD7, BTG3, CARM1, CASC3, CCNY, CHD7, CHL1, CNOT2, CRAMP1, CREBBP, CSE1L, CSNK1G3, CSNK2A1, CSNK2A2, CTNND1, DDX42, DNAJC13, DYRK1A, E2F3, EIF2S1, ELAVL1, EPC2, FAM13B, FAM193A, FBXO11, FEM1C, FRS2, FUS, FYTTD1, GDI2, HEXIM2, HNRNPF, HNRNPM, ILRUN, INTS6, JARID2, JMJD1C, KANSL1, KDF1, KDM5A, KLHDC10, KMT2C, KMT5B, KPNA3, LAPTM4A, LATS1, LMTK2, LUC7L2, MAEA, MAST2, MATR3, MBNL2, MCMBP, MCTP2, MECOM, MECP2, MOB1A, MOB2, MORC3, MPRIP, MYO1D, NAA50, NARS1, NCOA5, NEDD4, NSUN2, P4HB, PACSIN2, PAFAH1B1, PAK2, PAPOLA, PDZD8, PPFIA1, PPP1R12A, PSD3, PTPN12, RALY, RAP1GAP2, RBM26, RBM5, RERE, RESF1, RNF169, RNF19A, RPL22, RPRD1B, SCAP, SEC63, SEM1, SENP1, SEPTIN7, SLC12A7, SMAD4, SND1, SP1, SPINT2, SPOP, SRPK1, TBPL1, TEX10, TGS1, THSD7A, TNRC18, TP53, TRA2B, TXNL1, UBAP2, UBE2I, UQCRC2, USP14, USP15, USP34, USP47, VPS13B, WWC1, YEATS2, YTHDF1, YWHAE, ZFAND3, ZNF24, ZNF292, ZNF592, ZNRF3

Column: 41467_2023_42228_MOESM5_ESM.xlsx-Supp_Data_3-Unnamed_6
Caption: established an in-house informatics pipeline to detect common transposon integration sites (CISs) and identified **1**  Supplementary Data 1-7
Genes (140): ACVR1B, ACVR2A, AGGF1, AKAP13, ANKRD11, ANXA4, ARGLU1, ARHGAP32, ARHGAP35, ARHGAP5, ARID1A, ATP8B1, ATXN3, BAIAP2L1, BAZ1B, BAZ2A, BTBD7, BTG3, CARM1, CASC3, CCNY, CDKN2A, CHD7, CHL1, CNOT2, CRAMP1, CREBBP, CSE1L, CSNK1G3, CSNK2A1, CSNK2A2, CTNND1, DDX42, DNAJC13, DYRK1A, E2F3, EIF2S1, ELAVL1, EPC2, FAM13B, FAM193A, FBXO11, FEM1C, FRS2, FUS, FYTTD1, GDI2, HEXIM2, HNRNPF, HNRNPM, ILRUN, INTS6, JARID2, JMJD1C, KANSL1, KDF1, KDM5A, KLHDC10, KMT2C, KMT5B, KPNA3, LAPTM4A, LATS1, LMTK2, LUC7L2, MAEA, MAST2, MATR3, MBNL2, MCMBP, MCTP2, MECOM, MECP2, MOB1A, MOB2, MORC3, MPRIP, MYO1D, NAA50, NARS1, NCOA5, NEDD4, NSUN2, P4HB, PACSIN2, PAFAH1B1, PAK2, PAPOLA, PDZD8, PPFIA1, PPP1R12A, PSD3, PTEN, PTPN12, RALY, RAP1GAP2, RBM26, RBM5, RERE, RESF1, RNF169, RNF19A, RPL22, RPRD1B, SCAP, SEC63, SEM1, SENP1, SEPTIN7, SLC12A7, SMAD4, SND1, SP1, SPINT2, SPOP, SRPK1, TBPL1, TEX10, TGS1, THSD7A, TNRC18, TP53, TRA2B, TXNL1, UBAP2, UBE2I, UQCRC2, USP14, USP15, USP34, VPS13B, WWC1, YEATS2, YTHDF1, YWHAE, ZFAND3, ZNF24, ZNF292, ZNF592, ZNRF3

Column: 41467_2023_42228_MOESM5_ESM.xlsx-Supp_Data_7-Supplementary_Data_7_Overlapping_genes_between_SB_screens_and_TCGA_datasets
Caption: established an in-house informatics pipeline to detect common transposon integration sites (CISs) and identified **1**  Supplementary Data 1-7
Genes (1462): ABCC4, ABCD3, ABHD13, ABHD17C, ABHD2, ABI1, ABL1, ACIN1, ACLY, ACO2, ACSM3, ACTL6A, ACTN4, ACTR2, ACVR1B, ACVR2A, ADAM10, ADAMTSL3, ADCY8, ADD3, ADIPOR2, ADNP, AFAP1, AFDN, AFF1, AFF4, AFTPH, AGFG2, AGGF1, AGO2, AGPAT3, AGPS, AHCYL1, AHCYL2, AIG1, AK2, AK3, AKAP1, AKAP10, AKAP13, AKAP14, AKAP8, AKAP9, ALKBH1, ALKBH5, AMBRA1, AMD1, AMN1, AMPD2, ANAPC5, ANK2, ANKFY1, ANKHD1, ANKRD11, ANKRD17, ANKRD28, ANKRD52, ANO6, ANXA4, ANXA7, AP1B1, AP1G1, AP2B1, APC, APLP2, APOOL, APPBP2, ARAP2, ARCN1, ARF1, ARF3, ARF4, ARFIP1, ARFRP1, ARGLU1, ARHGAP12, ARHGAP21, ARHGAP27, ARHGAP32, ARHGAP35, ARHGAP39, ARHGAP42, ARHGAP5, ARHGEF26, ARHGEF28, ARID1A, ARID1B, ARID2, ARID4A, ARIH1, ARK2N, ARPC3, ARPP19, ASCC2, ASH1L, ASXL1, ASXL2, ATAD2B, ATAT1, ATF7, ATG4D, ATL2, ATP10B, ATP13A3, ATP1A1, ATP2A2, ATP2B1, ATP5F1A, ATP5MG, ATP5MGL, ATP7A, ATP8B1, ATP9B, ATRN, ATXN10, ATXN2, ATXN3, AUTS2, AXIN1, B4GALT6, BABAM2, BACH1, BAIAP2L1, BAZ1A, BAZ1B, BAZ2A, BCAP31, BCAR3, BCL2L13, BCLAF1, BDP1, BIRC6, BLTP2, BMPR1A, BNIP2, BOC, BORA, BPNT2, BRD3, BRD4, BRD7, BRD8, BTAF1, BTBD7, BTG3, BTN1A1, C10orf67, C18orf32, C1orf35, C3orf52, C5orf24, C6orf132, C6orf62, CA12, CACHD1, CACNA1D, CALM2, CAMK1D, CAMK2G, CAMK4, CAMTA1, CAND1, CANX, CAPN1, CAPRIN1, CAPZA2, CAPZB, CARM1, CARMIL1, CASC3, CASP2, CBFB, CBX1, CBX3, CCAR1, CCBE1, CCDC12, CCDC85C, CCDC88C, CCM2, CCNI, CCNT1, CCNY, CCT3, CCT5, CCT7, CD44, CDC14A, CDC40, CDC42, CDC5L, CDCP1, CDH1, CDK13, CDK14, CDKN2A, CDS2, CDV3, CELF1, CELSR1, CEPT1, CERS5, CERS6, CGGBP1, CHCHD2, CHCHD3, CHD4, CHD7, CHIC2, CHKA, CHL1, CKS2, CLASP2, CLCN3, CLDN34, CLINT1, CLMN, CLOCK, CLTC, CLUH, CMIP, CMTM4, CMTR1, CNBP, CNN3, CNOT1, CNOT2, CNOT3, CNOT4, CNOT6, CNOT6L, CNTNAP3, CNTNAP3B, CNTNAP3C, COG3, COPS2, COPS4, COX5A, CPNE1, CPSF6, CRACD, CRAMP1, CREB3L1, CREBBP, CRKL, CRPPA, CRYBG2, CSDE1, CSE1L, CSNK1A1, CSNK1D, CSNK1G1, CSNK1G3, CSNK2A1, CSNK2A2, CSNK2A3, CSTF3, CTAGE1, CTAGE15, CTAGE4, CTAGE6, CTAGE8, CTAGE9, CTBP2, CTCF, CTDP1, CTDSP2, CTIF, CTNNA1, CTNND1, CTPS1, CTSB, CUL1, CUX1, CWC15, CYB5B, CYP2W1, CYSTM1, CYTH1, CYTH3, DAAM1, DACH1, DAG1, DAPK2, DBNL, DCAF1, DCBLD1, DCDC2C, DDI2, DDX17, DDX39B, DDX42, DDX5, DDX6, DEK, DENND2B, DENND5B, DENND6A, DERL1, DGAT1, DGCR2, DHCR24, DHX15, DIDO1, DIMT1, DIP2B, DIS3, DLG1, DLST, DMXL1, DNAJA2, DNAJB4, DNAJB6, DNAJC13, DNAJC5, DNAJC7, DNM2, DOCK1, DOP1A, DOT1L, DPF2, DPP6, DPP8, DRG1, DSP, DSTN, DUOX1, DUSP16, DUSP22, DYM, DYNC1LI2, DYRK1A, E2F3, ECE1, ECI1, ECPAS, EDC3, EED, EEF1D, EEF1G, EFL1, EFR3A, EGFR, EHMT1, EIF2S1, EIF2S2, EIF3A, EIF3C, EIF3CL, EIF3E, EIF3H, EIF3J, EIF4B, EIF4E, EIF4ENIF1, EIF5, ELAVL1, ELF1, ELF2, ELL, ELP5, EML4, ENPP1, EP300, EP400, EPB41L4A, EPB41L4B, EPC1, EPC2, EPHA6, EPN1, EPS8, EPS8L3, ERBB2, ERBIN, ERGIC1, ERGIC2, ERI3, ERMP1, ERP44, ERRFI1, ESYT2, ETF1, ETNK1, ETV6, EVI5, EVL, EWSR1, EXPH5, EZH1, EZH2, FADS3, FAF1, FAM107B, FAM120A, FAM13B, FAM193A, FAR1, FARSA, FASTKD4, FAT1, FBRS, FBXL5, FBXO11, FBXO42, FBXW11, FBXW2, FBXW7, FCHO2, FCHSD2, FDFT1, FDX1, FEM1C, FER, FERMT1, FFAR4, FGFR1OP2, FHIP1B, FIP1L1, FKBP8, FNBP1, FNBP1L, FNDC3A, FOSL2, FOXA3, FOXJ3, FOXK2, FOXN3, FOXP1, FRK, FRMD4B, FRS2, FRYL, FUBP1, FUBP3, FUS, FUT8, FXR1, FYTTD1, G2E3, G3BP1, GAK, GALNT1, GALNT7, GAPVD1, GATA6, GATAD2A, GBF1, GCLM, GDI2, GDPGP1, GFUS, GGNBP2, GINM1, GIPC2, GLG1, GMDS, GMPS, GNA13, GNAI3, GNAQ, GNB1, GOLGA4, GOLGA7, GOLIM4, GOLPH3, GORASP2, GPAT4, GPATCH8, GPBP1, GPC5, GRB2, GRHL2, GRSF1, GRTP1, GSK3A, GSK3B, GTF2F2, GTF2I, GTF2IRD1, HACD3, HAPSTR1, HBP1, HEATR5A, HECTD1, HECTD4, HEXB, HEXIM2, HIC2, HIP1R, HIPK1, HIRA, HMBOX1, HMGCR, HMGN3, HNF1B, HNF4A, HNRNPA2B1, HNRNPC, HNRNPCL1, HNRNPCL2, HNRNPCL3, HNRNPCL4, HNRNPD, HNRNPF, HNRNPH1, HNRNPLL, HNRNPM, HNRNPR, HNRNPUL1, HOOK1, HOXA3, HOXD3, HPRT1, HS2ST1, HSD17B2, HSPBAP1, HTD2, HTT, HUWE1, ICE2, IFNGR1, IGF2BP2, IHO1, ILRUN, INCENP, INIP, INO80, INTS12, INTS14, INTS6, INTS8, IPO5, IPO7, IQSEC1, IREB2, IRF2, IST1, ITCH, ITGA2, ITGA6, ITGB1, ITPR2, ITSN1, JARID2, JMJD1C, JMY, JPT1, KANK3, KANSL1, KAT6A, KAT7, KCMF1, KCNH8, KCNK1, KCNQ1, KDF1, KDM1A, KDM2A, KDM3A, KDM3B, KDM5A, KDM6A, KHDC4, KHDRBS1, KIAA0232, KIAA1217, KIF13B, KIF1C, KIF23, KIF2A, KIF5B, KLF12, KLF13, KLHDC10, KLHL11, KLHL42, KMT2C, KMT2E, KMT5B, KPNA1, KPNA3, KPNA4, KPNB1, KRAS, KREMEN1, KTN1, L3MBTL2, LAPTM4A, LARP1, LARP4, LARP4B, LATS1, LDAH, LEMD3, LGALS3, LGR4, LIMK2, LIMS1, LMNA, LMO7, LMTK2, LONP2, LPAR5, LPP, LRBA, LRIG1, LRIG2, LRIG3, LRP1B, LRP4, LRRC3B, LRRC41, LRRC7, LRRC8D, LRRFIP2, LRRK1, LRSAM1, LSM12, LSM14A, LSM3, LSR, LTN1, LUC7L, LUC7L2, LUC7L3, LURAP1L, LUZP1, MACO1, MAD1L1, MAEA, MAFG, MAGI1, MAGI2, MAGI3, MAML1, MAML3, MAN1A2, MAP2K1, MAP2K4, MAP3K1, MAP3K12, MAP3K21, MAP3K3, MAP4K3, MAP7, MAPK1, MAPK14, MAPK1IP1L, MAPK8, MAPK9, MARCHF1, MARCHF6, MARCHF7, MARK2, MARK3, MARK4, MAST2, MATR3, MAU2, MBD2, MBNL1, MBNL2, MBP, MBTD1, MBTPS1, MCC, MCL1, MCM9, MCMBP, MCTP2, MCU, MDH1, MDN1, MEAF6, MECOM, MECP2, MED13, MED13L, MED19, MED26, METAP1, METAP2, METTL16, METTL23, MEX3C, MGA, MGAM, MGAT3, MIA2, MIB1, MICAL3, MICOS10, MICU2, MIER1, MINK1, MISP, MKLN1, MLF2, MLLT10, MLLT3, MLLT6, MLXIP, MOB1A, MOB1B, MOB2, MORC3, MORF4L2, MPRIP, MRPL39, MRTFA, MRTFB, MSI2, MSL2, MTCH1, MTDH, MTFR1, MTIF3, MTMR12, MTMR3, MTPN, MTSS1, MTUS1, MTX2, MUC13, MUCL1, MYB, MYCBP, MYL12A, MYO10, MYO1D, MYO1E, MYO5B, MYO6, MYO7B, MYO9A, MZT1, NAA15, NAA16, NAA20, NAA25, NAA35, NAA50, NACC2, NADK, NANOS1, NAP1L4, NARS1, NAV2, NCBP1, NCBP2, NCBP3, NCK1, NCOA3, NCOA5, NCOR1, NDFIP1, NDUFA7, NDUFAB1, NDUFS4, NECAP1, NECTIN3, NEDD4, NEDD4L, NEDD9, NEK9, NELL1, NEO1, NET1, NF1, NF2, NFAT5, NFATC3, NFE2L2, NFIA, NFIB, NFIX, NFYC, NGLY1, NHLRC2, NHSL1, NHSL3, NIBAN2, NIPBL, NLRP4, NOC2L, NOC3L, NOMO1, NOMO2, NOMO3, NONO, NOTCH2, NPAS3, NPEPPS, NPTN, NR2C2, NR3C1, NR6A1, NRBF2, NRF1, NRIP1, NRXN3, NSD1, NSD2, NSUN2, NT5C2, NUDCD1, NUDCD3, NUDT3, NUDT4, NUDT4B, NUMA1, NUMB, NUP153, NUP43, NUP98, NUTF2, OBI1, OCLN, OLA1, OSER1, OTUD4, OXA1L, OXSR1, P2RY1, P2RY6, P4HB, PABPC1, PACS1, PACSIN2, PAFAH1B1, PAIP2, PAK1, PAK2, PALS1, PAN3, PANK3, PANK4, PAPOLA, PAPSS2, PARD3, PARG, PAWR, PAXBP1, PCBP2, PCDH1, PCF11, PCGF3, PCIF1, PCM1, PCMT1, PCNX1, PDCD10, PDCD4, PDCD6IP, PDE4D, PDE5A, PDE6A, PDE9A, PDIA3, PDLIM1, PDLIM5, PDPK1, PDS5A, PDXDC1, PDZD8, PELI1, PHF12, PHF2, PHLPP2, PHRF1, PIAS1, PICALM, PIGL, PIGS, PIK3R1, PIP4K2B, PIP5K1B, PITHD1, PKIG, PKP4, PLCB3, PLCG1, PLCH1, PLEKHA1, PLEKHA2, PLEKHA3, PLEKHA5, PLEKHA7, PLEKHF2, PLEKHG3, PLEKHH1, PLS1, PMF1, PNISR, PNN, POFUT4, POGZ, POLDIP3, POLR1D, PON2, PPARG, PPARGC1B, PPFIA1, PPFIBP2, PPM1A, PPM1B, PPP1CB, PPP1R12A, PPP1R13B, PPP1R16A, PPP1R37, PPP1R9B, PPP2CA, PPP2CB, PPP2R1A, PPP2R2A, PPP2R3A, PPP2R5E, PPP4R1, PPP4R2, PPP4R3A, PPP6C, PPP6R3, PPTC7, PRDM15, PRDM2, PRDM5, PRDX1, PREPL, PRKAR1A, PRKCA, PRKCD, PROM1, PROSER2, PRP4K, PRPF39, PRPF40A, PRPF40B, PRRC1, PRRC2A, PSAP, PSD3, PSMA5, PSMA6, PSMB4, PSMB7, PSMC3, PSME4, PSPC1, PTBP3, PTCD3, PTEN, PTGES3, PTGFRN, PTK2, PTP4A2, PTPN12, PTPN2, PTPN3, PTPRD, PTPRF, PTPRG, PTPRK, PTRH2, PUM1, PUM2, PURA, PYCARD, RAB10, RAB11B, RAB14, RAB18, RAB1A, RAB2A, RAB3IP, RAB6A, RAB7A, RABL6, RAD21, RAD23B, RAF1, RAI1, RALGAPA1, RALGAPA2, RALGAPB, RALGDS, RALY, RANBP2, RANBP3, RANBP9, RAP1B, RAP1GAP2, RAP1GDS1, RAPGEF1, RAPGEF6, RASA1, RASA2, RASA3, RASSF3, RBBP4, RBBP6, RBFOX2, RBM10, RBM12, RBM14, RBM25, RBM26, RBM27, RBM33, RBM39, RBM47, RBM4B, RBM5, RBM6, RBMS1, RBPJ, RCOR1, RERE, RESF1, RETREG3, RFC2, RFT1, RFX7, RGMB, RHEB, RHOA, RIC1, RICTOR, RIN2, RND3, RNF11, RNF111, RNF125, RNF139, RNF145, RNF146, RNF169, RNF19A, RNF20, RNF38, RNF4, RNF43, RNGTT, ROCK2, ROR2, RP9, RPH3AL, RPL22, RPRD1B, RPRD2, RPS6KA3, RRAS2, RRBP1, RREB1, RSBN1, RSBN1L, RSF1, RSPRY1, RSRC2, RTN3, RTN4, RTN4RL1, RUNX1, RXRA, RYBP, SACK1F, SAE1, SAFB, SAMD4B, SAR1B, SASH1, SBNO1, SBNO2, SCAF11, SCAF4, SCAF8, SCAP, SCML4, SCO1, SCYL2, SDCBP, SDHAF2, SDHB, SEC63, SEM1, SEMA7A, SENP1, SENP6, SEPTIN7, SEPTIN9, SERBP1, SERINC1, SERPINA11, SETD2, SETD5, SETDB1, SF3A1, SFI1, SFMBT1, SFPQ, SFSWAP, SFT2D1, SFXN1, SH2B3, SH3BP1, SHROOM2, SHROOM3, SIN3A, SINHCAF, SIPA1L1, SIPA1L3, SKIC3, SKP1, SLC10A1, SLC12A2, SLC12A7, SLC15A4, SLC25A25, SLC35A1, SLC35A3, SLC37A1, SLC39A11, SLC39A5, SLC44A1, SLC45A4, SLC6A6, SLC71A1, SLC9A1, SLF2, SLMAP, SLTM, SMAD1, SMAD2, SMAD3, SMAD4, SMAD5, SMAD6, SMAGP, SMAP2, SMARCA4, SMARCC1, SMARCC2, SMC5, SMG1, SMG6, SMOC2, SMPD3, SMURF2, SNAPC3, SND1, SNN, SNRK, SNRNP70, SNX13, SNX24, SNX27, SNX4, SNX5, SNX6, SOCS6, SOCS7, SON, SORCS3, SORT1, SP1, SP3, SPEN, SPIN1, SPINT2, SPON1, SPOP, SPPL3, SPRED1, SPRED2, SPTBN1, SPTLC2, SRCAP, SRPK1, SRRM2, SRSF10, SRSF11, SRSF3, SRSF4, SRSF5, SRSF6, SS18, SSH2, SSU72L1, SSU72L2, SSU72L3, SSU72L4, SSU72L5, SSU72L6, STAM, STAM2, STARD3, STK11, STK24, STK39, STRN3, STT3A, STT3B, STX3, STXBP1, SUCLG2, SULT2B1, SUPT16H, SUSD6, SYNCRIP, SYNE2, SYNJ2, SYNJ2BP, SYNPO, SYNPR, SYPL1, TAB2, TAF15, TAF4, TAF5, TAOK1, TATDN2, TAX1BP1, TBCA, TBL1X, TBL1XR1, TBL1Y, TBPL1, TCERG1, TCF12, TCF20, TCF25, TCF3, TCF4, TCF7, TCF7L2, TCP1, TDRD7, TEAD1, TENT2, TENT4B, TET3, TEX10, TEX2, TFDP1, TFEB, TFRC, TGFBR2, TGS1, THOC1, THOC7, THRA, THRAP3, THSD7A, THYN1, TIA1, TIAL1, TIMM23, TIMM23B, TJP1, TJP2, TLE3, TLE4, TLK1, TLK2, TM9SF2, TM9SF3, TM9SF4, TMBIM6, TMCC1, TMED10, TMEM128, TMEM161A, TMEM161B, TMEM165, TMEM201, TMEM245, TMEM59, TMEM65, TMEM74B, TMOD3, TMPRSS2, TMTC4, TNIK, TNKS, TNKS2, TNPO1, TNRC18, TNRC6A, TNRC6B, TNRC6C, TOMM20, TOMM70, TOP1, TOP2A, TOP2B, TOPBP1, TOPORS, TOX, TP53, TPM1, TPM2, TPT1, TRA2A, TRA2B, TRAF3IP2, TRAF7, TRAPPC10, TRAPPC8, TRDN, TRIM24, TRIM33, TRIM39, TRIO, TRIT1, TRNT1, TRPC4AP, TRPM7, TSPAN15, TSPAN8, TSR1, TTC14, TTC17, TUT7, TXN, TXNDC11, TXNDC5, TXNL1, TXNL4A, TXNRD1, UBA2, UBAP2, UBE2D2, UBE2E3, UBE2G1, UBE2I, UBE2J2, UBE2K, UBE2L5, UBE2N, UBE2Q1, UBE3A, UBL3, UBQLN1, UBR3, UBR5, UBXN8, UGCG, UHRF2, UIMC1, UQCRC2, UQCRH, UQCRHL, URI1, USP10, USP14, USP15, USP22, USP24, USP3, USP34, USP43, USP47, USP48, USP49, USP6NL, USP7, USP9X, UTP18, UTP6, VANGL1, VAPA, VCF2, VDAC1, VDAC2, VDAC3, VEGFA, VGLL4, VPS13B, VPS53, VPS54, VTI1A, WAC, WAPL, WASF2, WBP1L, WDR18, WDR33, WDR82, WIPF2, WLS, WNK1, WSB1, WTAP, WWC1, XIAP, XPO4, XPO6, XPO7, XRN2, YBX1, YBX3, YEATS2, YLPM1, YPEL2, YTHDF1, YTHDF2, YTHDF3, YWHAB, YWHAE, YWHAG, YWHAH, YWHAQ, YWHAZ, YY1, ZAN, ZBTB33, ZBTB43, ZBTB7B, ZC3H13, ZC3H14, ZC3H3, ZCCHC7, ZDHHC13, ZDHHC17, ZDHHC21, ZDHHC4, ZDHHC5, ZFAND3, ZFC3H1, ZFHX3, ZFP1, ZFP64, ZFP91, ZFR, ZFY, ZMIZ1, ZMYM2, ZNF106, ZNF146, ZNF148, ZNF207, ZNF24, ZNF266, ZNF292, ZNF326, ZNF34, ZNF384, ZNF385B, ZNF507, ZNF592, ZNF609, ZNF638, ZNF706, ZNF740, ZNF777, ZNFX1, ZNRF3, ZRANB1, ZRANB2, ZXDC, ZZZ3

Column: 41467_2023_42228_MOESM5_ESM.xlsx-Supp_Data_7-Unnamed_2
Caption: established an in-house informatics pipeline to detect common transposon integration sites (CISs) and identified **1**  Supplementary Data 1-7
Genes (1032): ABI1, ABL1, ABL2, ABRAXAS1, ACKR3, ACSL3, ACSL6, ACTB, ACTG1, ACVR1, ACVR1B, ACVR2A, ADGRA2, AFDN, AFF1, AFF3, AFF4, AGO1, AGO2, AJUBA, AKT1, AKT2, AKT3, ALB, ALK, ALOX12B, AMER1, ANKRD11, APC, APH1A, APLNR, APOBEC3B, AR, ARAF, ARFRP1, ARHGAP26, ARHGAP35, ARHGEF12, ARHGEF28, ARID1A, ARID1B, ARID2, ARID3A, ARID3B, ARID3C, ARID4A, ARID4B, ARID5A, ARID5B, ARNT, ASMTL, ASPSCR1, ASXL1, ASXL2, ATF1, ATG5, ATIC, ATM, ATP1A1, ATP2B3, ATP6AP1, ATP6V1B2, ATR, ATRX, ATXN2, ATXN7, AURKA, AURKB, AXIN1, AXIN2, AXL, B2M, BABAM1, BACH2, BAP1, BARD1, BAX, BBC3, BCL10, BCL11A, BCL11B, BCL2, BCL2L1, BCL2L11, BCL2L2, BCL3, BCL6, BCL7A, BCL9, BCL9L, BCOR, BCORL1, BCR, BIRC3, BLM, BMPR1A, BRAF, BRCA1, BRCA2, BRD3, BRD4, BRIP1, BRSK1, BTK, BTLA, BUB1B, CACNA1D, CAD, CALR, CAMTA1, CANT1, CARD11, CARM1, CARS1, CASP8, CBFA2T3, CBFB, CBL, CBLB, CBLC, CCDC6, CCN6, CCNB1IP1, CCNB3, CCND1, CCND2, CCND3, CCNE1, CCNQ, CCT6B, CD22, CD274, CD276, CD28, CD36, CD58, CD70, CD74, CD79A, CD79B, CDC42, CDC50A, CDC73, CDH1, CDH11, CDK12, CDK4, CDK6, CDK8, CDKN1A, CDKN1B, CDKN2A, CDKN2B, CDKN2C, CDX2, CEBPA, CENPA, CEP43, CHCHD7, CHD2, CHD4, CHEK1, CHEK2, CHIC2, CHN1, CIC, CIITA, CILK1, CKS1B, CLIP1, CLP1, CLTC, CLTCL1, CMTR2, CNOT3, CNTRL, COL1A1, COL2A1, COP1, CPS1, CRBN, CREB1, CREB3L1, CREB3L2, CREBBP, CRKL, CRLF2, CRTC1, CRTC3, CSDE1, CSF1, CSF1R, CSF3R, CTCF, CTLA4, CTNNA1, CTNNB1, CTR9, CUL3, CUL4A, CUX1, CXCR4, CYLD, CYP17A1, CYP19A1, CYSLTR2, DAXX, DAZAP1, DCTN1, DCUN1D1, DDB2, DDIT3, DDR1, DDR2, DDX10, DDX3X, DDX4, DDX41, DDX5, DDX6, DEK, DICER1, DIS3, DKK1, DKK2, DKK3, DKK4, DNAJB1, DNM2, DNMT1, DNMT3A, DNMT3B, DOT1L, DROSHA, DTX1, DUSP2, DUSP22, DUSP4, DUSP9, E2F3, EBF1, ECT2L, EED, EGFL7, EGFR, EGR1, EIF1AX, EIF3E, EIF4A2, EIF4E, ELF3, ELF4, ELK4, ELL, ELN, ELOC, ELP2, EML4, EMSY, EP300, EP400, EPAS1, EPCAM, EPHA3, EPHA5, EPHA7, EPHB1, EPHB4, EPOR, EPS15, ERBB2, ERBB3, ERBB4, ERC1, ERCC2, ERCC3, ERCC4, ERCC5, ERF, ERG, ERRFI1, ESCO2, ESR1, ETAA1, ETNK1, ETS1, ETV1, ETV4, ETV5, ETV6, EWSR1, EXT1, EXT2, EZH1, EZH2, EZHIP, EZR, FAF1, FANCA, FANCC, FANCD2, FANCE, FANCF, FANCG, FANCL, FAS, FAT1, FAT4, FBXO11, FBXO31, FBXW7, FCGR2B, FCRL4, FES, FEV, FGF10, FGF12, FGF14, FGF19, FGF23, FGF3, FGF6, FGFR1, FGFR2, FGFR3, FGFR4, FH, FHIT, FIP1L1, FLCN, FLI1, FLT1, FLT3, FLT4, FLYWCH1, FNBP1, FOXA1, FOXF1, FOXL2, FOXO1, FOXO3, FOXO4, FOXP1, FRS2, FSTL3, FUBP1, FURIN, FUS, FYN, GAB1, GAB2, GABRA6, GAS7, GATA1, GATA2, GATA3, GATA4, GATA6, GID4, GLI1, GMPS, GNA11, GNA12, GNA13, GNAQ, GNAS, GNB1, GOLGA5, GOPC, GPC3, GPHN, GPS2, GREM1, GRIN2A, GRM3, GSK3B, GTF2I, GTSE1, H1-2, H1-3, H1-4, H1-5, H2AC11, H2AC16, H2AC17, H2AC6, H2BC11, H2BC12, H2BC17, H2BC5, H3-3A, H3-3B, H3-4, H3-5, H3C1, H3C10, H3C11, H3C13, H3C2, H3C3, H3C4, H3C6, H3C7, H3C8, H4C9, HDAC1, HDAC4, HDAC7, HERPUD1, HEY1, HGF, HIF1A, HIP1, HIRA, HLA-A, HLA-B, HLA-C, HLF, HMGA1, HNF1A, HNRNPA2B1, HOOK3, HOXA11, HOXA13, HOXA3, HOXA9, HOXB13, HOXC11, HOXC13, HOXD11, HOXD13, HRAS, HSD3B1, HSP90AA1, HSP90AB1, ICOSLG, ID3, IDH1, IDH2, IFNGR1, IGF1, IGF1R, IGF2, IKBKB, IKBKE, IKZF1, IKZF2, IKZF3, IL10, IL2, IL21R, IL3, IL6ST, IL7R, INHA, INHBA, INPP4A, INPP4B, INPP5D, INPPL1, INSR, IRF1, IRF2, IRF4, IRF8, IRS1, IRS2, IRS4, ITK, JAK1, JAK2, JAK3, JARID2, JAZF1, JUN, KAT6A, KAT6B, KBTBD4, KCNJ5, KDM2B, KDM4C, KDM5A, KDM5C, KDM6A, KDR, KDSR, KEAP1, KEL, KIF5B, KIT, KLF2, KLF3, KLF4, KLF5, KLF6, KLHL6, KMT2A, KMT2B, KMT2C, KMT2D, KMT5A, KNL1, KNSTRN, KRAS, KSR2, KTN1, LARP4B, LASP1, LATS1, LATS2, LCK, LCP1, LEF1, LIFR, LMNA, LMO1, LMO2, LPP, LRIG3, LRP1B, LRP5, LRP6, LRRK2, LTB, LTK, LYL1, LYN, LZTR1, MAD2L2, MAF, MAFB, MAGED1, MALT1, MAML2, MAP2K1, MAP2K2, MAP2K4, MAP3K1, MAP3K13, MAP3K14, MAP3K6, MAP3K7, MAPK1, MAPK3, MAPKAP1, MAX, MBD6, MCL1, MDC1, MDM2, MDM4, MECOM, MED12, MEF2B, MEF2C, MEF2D, MEN1, MERTK, MET, MGA, MGAM, MIB1, MIDEAS, MITF, MKI67, MKNK1, MLF1, MLH1, MLLT1, MLLT10, MLLT11, MLLT3, MLLT6, MN1, MNX1, MOB3B, MPEG1, MPL, MRE11, MRTFA, MSH2, MSH3, MSH6, MSI1, MSI2, MSN, MST1, MST1R, MTAP, MTCP1, MTOR, MUC1, MUTYH, MYB, MYC, MYCL, MYCN, MYD88, MYH11, MYH9, MYO18A, MYO5A, MYOD1, NAB2, NACA, NADK, NBN, NCOA1, NCOA2, NCOA3, NCOA4, NCOR1, NCOR2, NCSTN, NDRG1, NEGR1, NF1, NF2, NFATC2, NFE2, NFE2L2, NFIB, NFKB2, NFKBIA, NFKBIE, NIN, NKX2-1, NKX3-1, NOD1, NONO, NOTCH1, NOTCH2, NOTCH3, NOTCH4, NPM1, NR4A3, NRAS, NRG1, NSD1, NSD2, NSD3, NT5C2, NTHL1, NTRK1, NTRK2, NTRK3, NUF2, NUMA1, NUP214, NUP93, NUP98, NUTM1, NUTM2A, OLIG2, OMD, P2RY8, PAFAH1B2, PAG1, PAK1, PAK3, PAK5, PALB2, PARP1, PARP2, PARP3, PASK, PATZ1, PAX3, PAX5, PAX7, PAX8, PBRM1, PBX1, PC, PCBP1, PCLO, PCM1, PCSK7, PDCD1, PDCD11, PDCD1LG2, PDE4DIP, PDGFB, PDGFRA, PDGFRB, PDK1, PDPK1, PDS5B, PER1, PGBD5, PGR, PHF1, PHF6, PHOX2B, PICALM, PIGA, PIK3C2B, PIK3C2G, PIK3C3, PIK3CA, PIK3CB, PIK3CD, PIK3CG, PIK3R1, PIK3R2, PIK3R3, PIM1, PLAG1, PLCG1, PLCG2, PLK2, PML, PMS1, PMS2, PNRC1, POLD1, POLE, POLQ, POT1, POU2AF1, POU5F1, PPARG, PPFIBP1, PPM1D, PPP1CB, PPP2R1A, PPP2R2A, PPP4R2, PPP6C, PRCC, PRDM1, PRDM14, PRDM16, PREX2, PRF1, PRKACA, PRKAR1A, PRKCI, PRKD1, PRKDC, PRKN, PRRX1, PRSS1, PRSS8, PSIP1, PTCH1, PTEN, PTK6, PTK7, PTP4A1, PTPN1, PTPN11, PTPN13, PTPN2, PTPN6, PTPRB, PTPRC, PTPRD, PTPRK, PTPRO, PTPRS, PTPRT, QKI, RAB35, RABEP1, RAC1, RAC2, RAD21, RAD50, RAD51B, RAD51C, RAD51D, RAD52, RAD54L, RAF1, RALGDS, RANBP2, RAP1GDS1, RARA, RASA1, RASGEF1A, RB1, RBM10, RBM15, RECQL, RECQL4, REL, RELN, REST, RET, RHEB, RHOA, RHOH, RICTOR, RIT1, RMI2, RNF213, RNF43, ROBO1, ROS1, RPL10, RPL22, RPL5, RPN1, RPS6KA4, RPS6KB2, RPTOR, RRAGC, RRAS, RRAS2, RSPO2, RSPO3, RTEL1, RUNX1, RUNX1T1, RUNX2, RXRA, RYBP, S1PR2, SALL4, SAMHD1, SBDS, SCG5, SDC4, SDHA, SDHAF2, SDHB, SDHD, SEC31A, SEPTIN5, SEPTIN6, SEPTIN9, SERP2, SERPINB3, SERPINB4, SESN1, SESN2, SESN3, SET, SETBP1, SETD1A, SETD1B, SETD2, SETD3, SETD4, SETD5, SETD6, SETD7, SETDB1, SETDB2, SF3B1, SFPQ, SFRP1, SFRP2, SFRP4, SGK1, SH2B3, SH2D1A, SH3GL1, SHOC2, SHQ1, SIX1, SLC1A2, SLC34A2, SLC45A3, SLFN11, SLX4, SMAD2, SMAD3, SMAD4, SMARCA1, SMARCA2, SMARCA4, SMARCB1, SMARCD1, SMARCE1, SMC1A, SMC3, SMG1, SMO, SMYD3, SNCAIP, SND1, SNX29, SOCS1, SOCS2, SOCS3, SOS1, SOX10, SOX17, SOX2, SOX9, SP140, SPEN, SPOP, SPRED1, SPRTN, SRC, SRSF2, SRSF3, SS18, SS18L1, SSX1, SSX4, STAG1, STAG2, STAT1, STAT2, STAT3, STAT4, STAT5A, STAT5B, STAT6, STIL, STK11, STK40, STRN, SUFU, SUZ12, SYK, TAF1, TAF15, TAL1, TAL2, TAP1, TAP2, TBL1XR1, TBX3, TCEA1, TCF12, TCF3, TCF7L2, TCL1A, TCL1B, TEK, TENT5C, TERT, TET1, TET2, TET3, TFE3, TFEB, TFG, TFPT, TFRC, TGFBR1, TGFBR2, TIPARP, TLE1, TLE2, TLE3, TLE4, TLL2, TLX1, TLX3, TMEM127, TMPRSS2, TNFAIP3, TNFRSF11A, TNFRSF14, TNFRSF17, TOP1, TP53, TP53BP1, TP63, TPM3, TPM4, TPR, TRAF2, TRAF3, TRAF5, TRAF7, TRIM24, TRIM27, TRIM33, TRIP11, TRIP13, TRRAP, TSC1, TSC2, TSHR, TTL, TUSC3, TYK2, TYRO3, U2AF1, U2AF2, UBR5, UPF1, USP6, USP8, VAV1, VAV2, VEGFA, VHL, VTCN1, WAS, WDCP, WDR90, WHR1, WIF1, WRN, WT1, WWTR1, XBP1, XIAP, XPA, XPC, XPO1, XRCC2, YAP1, YES1, YPEL5, YWHAE, YY1, YY1AP1, ZBTB16, ZBTB20, ZBTB7A, ZFHX3, ZFP36L1, ZMYM2, ZMYM3, ZNF217, ZNF24, ZNF331, ZNF384, ZNF521, ZNF703, ZNF750, ZNRF3, ZRSR2
